Gene lists read by software from the paper's tables and supplementary files (Rummagene). Names were converted to human gene symbols, whatever the organism studied; row order is not kept.

Genes (301): ACSL4, ACTB, ADAR, AEN, AGFG1, AGPS, ANAPC7, ANO6, APEX1, ARCN1, ARHGEF12, ARPC5, ATF6, ATP5F1E, ATP6V1C1, ATR, AXL, BACH1, BAX, BCL2L13, BDNF, BRK1, C8orf33, CALU, CAVIN1, CCDC80, CCNL1, CDC23, CDC42SE1, CDK17, CDK6, CDKN1A, CENPB, CHD1, CIAPIN1, CKAP5, CLCN3, CLIP1, COA3, COPA, COPZ1, COTL1, COX4I1, CRIPT, CS, CSNK2A1, CTNND1, CTSL, CUTA, DCTD, DCTN1, DDX24, DHFR, DIS3, DNAJC10, DNAJC19, DUSP3, EGFR, EIF2S2, EIF2S3, EIF5A, EIF5A2, ELOC, EMP3, ENSA, ENY2, ERO1A, ERRFI1, FAM162A, FAM168B, FAM204A, FAM20B, FARSA, FAU, FBXO45, FBXW2, FER, FGF5, FKBP15, FKBP4, FNDC3A, FOXD1, FTSJ3, G3BP1, GANAB, GATD1, GLRX, GMPS, GNAI2, GNAS, GNG12, GOLIM4, GPALPP1, GPAT4, GPD2, GREM1, GSPT1, GSS, GTF2F2, H4C5, HAUS6, HDAC2, HDAC3, HDGF, HEATR1, HMGA1, HNRNPL, IBTK, ILF3, INHBA, ITGA3, ITGA5, KATNAL1, KIDINS220, KIF1C, KIF21A, KPNA4, KPNB1, LAMTOR1, LARS2, LIN7C, LPP, LSG1, LUC7L3, LYRM4, MAPKAP1, MARK3, MCRS1, MED1, METAP1, MFN2, MLF2, MMS19, MPRIP, MPZL1, MRPL42, MSN, MT2A, MTFR1, MTMR2, MTPAP, MYH9, N4BP2L2, NABP1, NARS1, NDUFA5, NDUFB4, NECAP2, NEDD8, NIBAN1, NIPAL3, NLN, NOL6, NOLC1, NONO, NOPCHAP1, NSA2, NSD1, NUP93, OS9, OTUD4, PA2G4, PAICS, PANK3, PCNX4, PCYT1A, PDAP1, PDCD6IP, PDHA1, PDS5A, PEA15, PEBP1, PES1, PGGT1B, PHF20L1, PHPT1, PIP4K2A, PLEC, PLEKHA5, PODXL, POFUT1, POLR1D, POLR2E, POLR2K, PPFIBP1, PPIG, PPIH, PPIP5K2, PPP1R14B, PRKAR2A, PRKCI, PROCR, PRPF4, PRRC2C, PSMD11, PSMG1, PTBP1, PTCD3, PTK2, PTP4A2, PTPN11, PUS7L, QPRT, RAB34, RAB3GAP1, RABEPK, RAC1, RAD21, RAI14, RAP2B, RBFOX2, RBM8A, RBMX, RCN2, RGS3, RHOC, RIC8A, RIMKLB, RNMT, RPL10, RPL13A, RPL18A, RPL22L1, RPL23, RPL27A, RPL28, RPL37, RPN1, RPS23, RPS24, RPS29, RPS6KA4, RSL1D1, RSRC2, RTRAF, SAR1A, SCD, SDAD1, SDC1, SDC4, SEC11A, SEC13, SEC22C, SEC31A, SEL1L, SERF2, SERPINE1, SFT2D2, SHISA5, SKP1, SLBP, SLC1A5, SLC25A36, SLC38A1, SLC39A14, SLC7A1, SMAD2, SMIM10L1, SNX13, SNX5, SOD2, SP3, SPAG9, SSR1, SSU72, STAT6, STK17B, STK4, STX7, TFPI, TGM2, THRAP3, TIAL1, TIMCC, TMEM33, TNFRSF1A, TOMM34, TOMM40, TOR1AIP2, TRAPPC3, TRIM44, TSLIG3A, TUBB, UBASH3B, UBE2G2, UBE3A, UQCC1, UQCR10, USP10, VMA21, WDR1, WDR82, YIPF4, YME1L1, YWHAG, YY1, ZC3H14, ZNF106, ZNF207, ZNF562, ZPR1
Column: 41598_2022_9051_MOESM6_ESM.xlsx-siGGGGGC-All_genes_with_1000_reads_down
Caption: the curated list of survival genes (labeled red in Fig. 4A, left and Table **S2**)  Supplementary Table S2

Genes (828): AAGAB, ABCC4, ABCE1, ABCF1, ABL1, ABRACL, ACADVL, ACSL4, ACTB, ACTN4, ACTR1A, ACTR8, ADAM10, ADAM19, ADAMTS1, ADAMTS6, ADI1, ADIPOR2, ADK, AFG2A, AGPS, AK2, AKAP9, AKT2, ALCAM, AMD1, AMOTL2, ANKRD13A, ANKRD17, ANKRD27, ANP32A, ANP32B, AP2B1, AP2S1, AP3M1, APH1A, API5, APPL1, ARF6, ARGLU1, ARHGEF12, ARIH2, ARL5A, ARL8B, ARMC6, ARMC8, ARPP19, ASAP1, ASCC3, ASXL1, ATAD2, ATG13, ATG5, ATL3, ATP1B3, ATP2B4, ATXN7L3, AXL, B4GALT2, BAG2, BASP1, BAX, BCCIP, BDP1, BIRC5, BMS1, BPNT2, BRD2, BRD9, C2CD5, C2orf69, C6orf89, C8orf33, CALCOCO2, CAND1, CAPNS1, CAV1, CAVIN1, CBFB, CBX3, CBX5, CBX6, CCAR2, CCDC50, CCDC59, CCDC80, CCDC88A, CCDC93, CCN1, CCNA2, CCNB1IP1, CCND1, CCNG1, CCNY, CD151, CD44, CD47, CDC23, CDC25A, CDCA5, CDCA8, CDK2, CDK6, CELF1, CENPB, CEP192, CEP250, CEP55, CGGBP1, CHCHD7, CHD1, CHD3, CHMP3, CIP2A, CIRBP, CKAP2, CLASP1, CLDND1, CLPB, CMSS1, CMTR1, CNIH4, CNOT6, CNOT7, CNOT9, CNTROB, COA1, COA7, COL12A1, COLGALT1, COMMD4, COMMD9, COPS2, CORO1C, COX7A2, CPSF6, CRTAP, CSNK1G3, CSTB, CTBP2, CTNND1, CTPS1, CTSC, CYB5B, CYB5R4, CYCS, CYRIB, DCAF7, DCTN5, DCUN1D4, DDB1, DDX17, DDX21, DDX24, DDX6, DELE1, DEPDC1, DESI1, DFFA, DHCR24, DHCR7, DHX40, DIAPH1, DICER1, DIDO1, DIMT1, DKC1, DKK1, DLAT, DNAJC10, DNAJC5, DNM1L, DOCK5, DPH2, DPYSL3, DR1, DRG2, DTYMK, DUS1L, DYNC1LI1, DZIP1, ECD, ECPAS, EDEM3, EEA1, EEF1B2, EFCAB14, EFTUD2, EHD4, EID1, EIF2AK1, EIF2AK2, EIF2B5, EIF3A, EIF3M, EIF4E, EIF4EBP2, EIF4G1, ELAVL1, ELL2, ELOA, ELP1, ELP3, EMC1, EMP1, ENSA, EPG5, ERC1, ERCC3, ERGIC2, ERLIN1, ERP29, ERP44, ERRFI1, ETS1, EXOSC6, FAABTP, FAF2, FAM167A, FAM168B, FAM204A, FAM53C, FARSB, FAS, FBXO45, FBXW2, FDFT1, FEZ2, FKBP14, FKBP8, FKTN, FLII, FMNL2, FMNL3, FOSL2, FOXN2, FOXP1, FUCA2, FUS, G2E3, G3BP1, GABPA, GALNT10, GALNT2, GANAB, GAPVD1, GART, GATAD2A, GDAP1, GEMIN5, GEMIN6, GFM1, GGCX, GID8, GJC1, GLG1, GLTP, GMNN, GNAI2, GNAQ, GNAS, GNL1, GNPDA1, GNPNAT1, GOLGA4, GOLPH3, GON4L, GOSR2, GPALPP1, GPAT4, GPD2, GPI, GPR180, GREM1, GRWD1, GTF2F1, GTF3C4, GXYLT1, GYG1, H2AZ2, H3C10, H4C16, H4C5, H4C8, HAUS2, HDAC1, HDLBP, HELZ, HERC2, HIPK1, HM13, HMGA1, HMGB1, HMGCS1, HMMR, HNRNPA1, HNRNPA3, HNRNPR, HNRNPUL1, HP1BP3, HS2ST1, HSPA13, HYCC1, HYOU1, ICMT, IER5, IGF2BP2, IGFBP3, ILF3, ILRUN, INPP4B, INSIG1, INTS11, IPO11, IPO9, ITGA6, ITGB1, JPT1, KANK2, KANSL2, KARS1, KAT7, KCNMA1, KDM2A, KDM3B, KHDC4, KIF11, KIF1C, KLF6, KLHDC3, KNSTRN, KPNA1, KPNA4, KPNA6, KRR1, KTN1, LAMC1, LANCL1, LARP4B, LAS1L, LDHA, LDLR, LETM1, LIMD1, LMAN1, LMNA, LMNB2, LNPEP, LPAR3, LPGAT1, LPIN1, LRPPRC, LRRC40, LRRC58, LRRFIP1, LSM8, LSS, LTA4H, LTBR, LYPLA1, M6PR, MACF1, MAF1, MAGT1, MAK16, MANEA, MAP4K4, MAPK1, MAPK1IP1L, MAPKAPK3, MAT2A, MBOAT2, MCFD2, MCM2, MCM5, MCM8, ME2, MED13, MED13L, MED24, MET, METAP1, METTL16, METTL8, MFN2, MGA, MGAT1, MGAT5, MGLL, MICAL2, MKI67, MLEC, MMS19, MOB1B, MPHOSPH6, MPRIP, MRGBP, MRPL42, MRPL50, MRPS12, MRPS25, MRRF, MRTO4, MSH2, MSH6, MT1E, MTA2, MTDH, MTFR1, MTMR2, MTMR6, MTRR, MYC, MYCBP2, MYH9, MYO10, MYO1C, MYSM1, NAA15, NAA30, NAA50, NANS, NAP1L1, NAPG, NAT10, NAV3, NBL1, NCBP3, NCKAP1, NCLN, NCOR1, NDC1, NDRG1, NEDD4, NELFCD, NETO2, NFE2L1, NGDN, NHLRC2, NIBAN1, NIN, NIPA2, NIPAL3, NKTR, NMT1, NOL11, NOL6, NOL8, NOL9, NOLC1, NONO, NOPCHAP1, NOTCH2, NRIP3, NSA2, NSD1, NSD3, NSUN2, NUCLEOLIN, NUDT4, NUP188, NUP37, NUP43, NUP50, NUP58, NUP85, NUTF2, OGDH, OGFOD1, OSBPL10, OSBPL9, OTULIN, OXSR1, PAICS, PAK2, PANK3, PAPOLA, PCCB, PCF11, PDE12, PDRG1, PDXDC1, PDZD8, PEA15, PES1, PEX26, PFAS, PFDN6, PFKFB3, PGAM1, PHB1, PHF19, PHF6, PIKFYVE, PIP4K2A, PIP5K1A, PLCG1, PLOD1, PMPCA, PNPT1, PNRC2, PODXL, POFUT1, POLR1A, POLR1B, POLR1D, POLR2E, POLR2F, POLR2H, PPIG, PPP1CC, PPP1R12A, PPP2R3A, PPP4R1, PPP6C, PPWD1, PRKAR2A, PRKCA, PRKCE, PRKD3, PRMT1, PRMT3, PRPF31, PRPF38B, PRPS1, PRR11, PSMD1, PSMD5, PSME4, PTGES2, PTK2, PTP4A2, PTPRG, PUM1, PUM2, PUS7L, PVR, PXDN, PYGB, QSER1, QSOX1, QTRT2, RAB21, RAB34, RAB35, RAB3B, RAD23B, RAE1, RAF1, RALA, RALY, RANBP1, RANGAP1, RAP1GDS1, RAP2B, RASAL2, RB1, RBBP4, RBBP5, RBBP7, RBFOX2, RBM12, RBM17, RBM6, RBSN, RCC2, RCN2, RDH11, RDX, REEP3, RHEB, RIF1, RIOX2, RLIG1, RNF145, RNF216, RNF34, RNF4, ROCK1, RPE, RPL11, RPL13A, RPL14, RPL18A, RPL27A, RPL28, RPL32, RPL5, RPL7, RPL7L1, RPRD1A, RPS2, RPS23, RPS29, RPS3, RPS6KB1, RRAS2, RRP1, RRP15, RRP1B, RSF1, RSL1D1, RSRC1, RSRC2, RTCB, RTF2, RTN4, RTRAF, RWDD1, RYK, SAMD4A, SAP30BP, SART3, SCD, SCO1, SDAD1, SDC1, SEC22C, SEC24C, SEC61A1, SEH1L, SEMA3E, SENP2, SENP6, SERINC1, SERPINE1, SETD2, SETD5, SF3B2, SF3B3, SFPQ, SFT2D1, SFT2D2, SGK1, SGMS2, SH2B3, SH3GLB1, SHMT2, SINHCAF, SLC16A1, SLC25A3, SLC25A36, SLC26A2, SLC30A6, SLC35D1, SLC38A1, SLC39A10, SLC39A14, SLC4A7, SLC71A2, SLC7A1, SLC7A2, SLK, SLMAP, SMAD5, SMARCA5, SMARCC1, SMIM30, SND1, SNIP1, SNX1, SOCS4, SP1, SP3, SPAG5, SPATS2L, SPC24, SPIDR, SPRING1, SREK1IP1, SRPRA, SRSF1, SRSF11, SSR1, SSR3, SSU72, ST3GAL1, STAG1, STAG2, STK10, STK25, STK4, STOM, STOML2, STRAP, STRBP, STX6, SUCLG1, SUCO, SUGT1, SUPT16H, SUPT6H, SURF4, SURF6, SVIP, SWAP70, SYNCRIP, SYNJ2BP, SZRD1, TACC1, TARBP2, TARS1, TBC1D2, TBCB, TBL1XR1, TCF25, TFDP2, TFRC, TGFBR2, TGM2, TGOLN2, TGS1, THAP12, THOP1, TIAL1, TIMM10, TIMM13, TIMM8A, TJP1, TK1, TLE4, TM9SF3, TMED3, TMED4, TMED5, TMEM126B, TMEM165, TMEM181, TMEM192, TMEM250, TMEM33, TMEM41A, TMEM43, TMEM87A, TMEM97, TMSB10, TMX1, TMX2, TNC, TNFAIP1, TNPO1, TNRC6A, TOMM22, TOP2B, TOR1AIP1, TOR1B, TPI1, TPT1, TRAF3, TRAPPC6B, TSN, TSPAN17, TSPYL1, TSR1, TTF2, TTL, TUBA1B, TUBA1C, TUBB, TUFT1, TXNIP, UACA, UBA1, UBASH3B, UBE2G1, UBE2G2, UBE2K, UBE2L3, UBE2N, UBE2S, UBE3A, UBP1, UBTF, UBXN7, UGGT1, UHRF2, UMPS, UNG, UQCC2, UQCRB, UQCRFS1, URB1, USP10, USP22, USP24, USP34, USP47, USP7, VCL, VCP, VEZT, VGLL3, VOPP1, VPS13A, VPS36, WAC, WASHC5, WBP11, WDR12, WDR3, WDR6, WDR75, WSB1, XBP1, XPO1, XPO4, XPO5, XPO6, XPR1, XRCC6, XRN1, YEATS2, YKT6, YTHDC1, YTHDF1, YTHDF3, YWHAG, YWHAZ, YY1, ZC3H13, ZC3H14, ZEB1, ZMYND11, ZNF281, ZNF367, ZNF37A, ZNFX1, ZZZ3
Column: 41598_2022_9051_MOESM6_ESM.xlsx-siGGCAGU-All_genes_with_1000_reads_down
Caption: the curated list of survival genes (labeled red in Fig. 4A, left and Table **S2**)  Supplementary Table S2

Paper: PMC8948288
